Paper: PMC11361162
Gene lists read by software from the paper's tables and supplementary files (Rummagene). Names were converted to human gene symbols, whatever the organism studied; row order is not kept.

Column: nihms-2016903.nxml-Table_2-Gene
Genes (10): GRIA1 TRPM8 C6orf15 HRH1 NCR3 RELA ELP1 SFTA2 ACE GHR
